Paper: PMC8255347
Source: Rummagene, which extracts columns of genes from supplementary tables. Genes are given as human symbols even where the study used another organism, and not in the table's order.

Column: aair-13-589-s001.xls-aair-13-589-s001-Unnamed_2
Caption: comparing the control and CRSwNP groups or CRSsNP and CRSwNP groups (Fig. 1D and **Supplementary Table S1**)  Supplementary Table S1Identification of differentially expressed proteins with fold change ≥ 2.0 and P value < 0.05 between disease status
Genes (114): CD177 RBBP9 AKAP14 LYNX1 CYRIB AP3B1 C4BPA KRT17 RAC2 NCCRP1 NCF2 CAPS PDAP1 DEFA1 BIN2 HK3 PML HBB HBG1 FLG MUC5AC RARRES1 SRI LGALS1 ADH1C NAP1L4 ADH7 FCGR3A GALM SERPINB10 HBA2 SEMG2 ATP5F1B GUSB NUCLEOLIN ARHGAP25 SCRN2 TPP1 SCFD1 DDX39B TMSB4X RBKS CNN2 HTRA1 VILL CAMSAP1 TPPP3 TLN1 CES1 HBA1 SET C5 ARG1 ACTB RAB8A SAA2-SAA4 HBD COPG1 KATNAL2 APOA2 TFF3 AGR3 ACP2 LCN15 OLFM4 MUC5B CRNN SCGB1A1 FAT2 FTH1 CA1 CFHR1 TUBB2A SELENBP1 CNDP1 ALOX15 C6 FBLN1 ALCAM RANBP1 ATP6V1G1 PTMA PRKAR1A MUC16 RPS28 APBB1IP CKB GSTA2 PLBD1 HSPA8 DCD AMY1A FOLR1 VPS35 COL6A1 AKR1D1 HMGB2 CAB39 TUFT1 GSTA1 C1QC APOA1 ALB CA2 CHI3L1 TRIM28 ARF5 SBSN FERMT3 BRD8 TKT LAMTOR4 SUMO2 CHI3L2

Column: aair-13-589-s002.xls-aair-13-589-s002-Unnamed_2
Caption: of antibiotics reduced differences in microbial communities according to disease status. As shown in **Supplementary Tables S2**  Supplementary Table S2Identification of differentially expressed proteins with fold change ≥ 2.0 and P value < 0.05 between the non-NP and NP groups in the NABX and ABX groups
Genes (157): FTH1 APOL1 PYM1 C6orf58 F12 LZTFL1 APOA2 FAM3B CLIC6 PELO QDPR GALM SBSN APOA4 CD9 NAGA PTPA ATP5F1B MUC5B HSPA1L FAT2 LCAT LACRT EPB41L1 DYNC1H1 SLC12A2 FCN3 TYW1B PEA15 RBBP9 C7 SSB PPA2 PIGR TUBB4B GLRX3 HINT2 HNRNPR MAP4 AKR1C2 TFF3 ACP2 APOE SIRPA ALB DLD MUC5AC CDH5 CALM1 SERPINB10 RBKS RBP4 ALOX15 PPT1 AGT CNDP1 APOM SCGB1A1 TKT CAMP CD177 PTBP1 FLG CRNN HBA1 BRD8 B2M SAE1 TPM3 ACY1 SPRR3 LAMTOR4 LYZ EIF2S1 UNC79 PEBP4 SAA2-SAA4 LZIC RARRES1 APOC1 ZNF33B DNPH1 FOLR1 CIRBP PROZ LCN2 WDR54 SCFD1 NUCLEOLIN SEC31A ACTB IPO5 AKR1D1 ACO2 CAMSAP1 LYNX1 PHGDH GPLD1 KARS1 RPS28 RPS14 FETUB APOD A2M C4BPA AKR1C1 IGFBP2 OSTF1 APOA1 ARF5 NAP1L4 FBP2 TFRC RPS4X DSG2 PRSS1 C16orf46 PAICS SCRN2 DDAH1 OLFM4 APOC3 ZNF587B AKAP14 APOB COPG1 FUBP1 ANXA2 F2 EIF4H CYB5R3 HBG1 C1orf116 MUC16 ADH1C RUVBL2 IGLL1 HNRNPF EFNA1 TUBB2A PML ARHGAP25 ADGRG6 PON1 H4C1 CPN2 HSPG2 REXO2 CKB LCN15 CES1 EIF4A2 C1QC C6 SRI SLC6A2 EML5

Column: aair-13-589-s003.xls-aair-13-589-s003-Unnamed_2
Caption: groups in total of subjects, the non-NP and the NP groups (Fig. 3B and **Supplementary Table S3**)  Supplementary Table S3Identification of differentially expressed proteins with fold change ≥ 2.0 and P value < 0.05 between the NABX and ABX groups in total, the non-NP group and the NP group
Genes (201): HNRNPH3 PTMA LBP LYZ MUC16 PROC IGLL5 HPR PITPNB MAP4 CHI3L1 SFN ADH7 TFRC PSMC5 LRRC47 DLD PLBD1 TFEC HSPA6 TPM3 CYB5R3 TCN1 CFHR1 DIP2B MMP10 LCAT PRSS1 PPME1 F10 H1-2 CDK5RAP3 TF ARHGEF18 SLC6A2 DMBT1 GALM PSMD8 SAA2-SAA4 CPN1 SERBP1 B2M S100A6 ANXA3 NT5C3A UFM1 LGALS7 SRSF2 DNAH8 VPS13D RBP4 TMSB10 SPRR3 GCN1 TYW1B CBX3 MAPK3 SIRT3 C16orf46 ABRACL APOE LCN2 EML4 VPS29 CPD CPB2 A1BG FBP2 F12 CST3 BCHE SNRPD3 F13B APOC3 APOC1 KRT16 WFDC3 SERPINA5 H1-0 CFL1 RCC2 IGLL1 APOM HRNR DPYD IFI35 HMGN1 PPIAL4A TMEM198 FETUB APOA2 THBS4 SHPK TXNDC12 H3-3A PBDC1 SAE1 MUC7 ZNF587B MCM6 APOL1 AGR2 GPX1 ENO1 EPHX2 ASS1 CYBB HSPB1 KRT2 JUP ITIH4 S100A11 PSMD14 FOLR2 ACTB PSMD4 RCSD1 EML5 B3GNT7 AGAP2 LTF DDX55 LGALS1 STMN1 TRIM25 C8B HP1BP3 LZIC SERPIND1 H2BC12 IDH3A PCNP EIF3B KYNU CLTC COMT CPN2 SERPINB4 CAB39 VILL PML PTPN6 HS1BP3 SCRN1 FABP5 KNG1 ITIH3 FCN3 AZGP1 OTOF CCT3 APCS APOD AFM RPLP0 PDLIM5 RPS3A PROS1 C1orf116 DPY30 FLG IL1RN RPS28 C1S G3BP2 MAN2B1 PIGR MUC5AC FAT2 H4C1 S100A4 S100P SBSN PPA2 PON1 GPLD1 SRP14 EIF2S1 LYN JCHAIN CCT2 L3MBTL2 LGALS3 SNX6 UNC79 APBB1IP CDH5 F2 NUCLEOLIN APP C6orf58 RALB FAT3 LAMP1 CTSC RABL6 RANBP1 KRT5 PDIA3 PELO TMSB4X
